Source: Rummagene, which extracts columns of genes from supplementary tables. Genes are given as human symbols even where the study used another organism, and not in the table's order.

Genes (218): SERP2, REEP2, MRM2, IMPDH1, NAA40, CD47, SLC9C2, PLEKHM3, SPTSSB, CRBN, ZNF23, STIMATE, DNTTIP1, FANCL, NUDT1, FAAP20, ROBO3, BRINP2, SLC26A5, METTL15, NDUFAF7, SLX1B, ERI3, ITIH4, KANSL1, SMARCA4, MAPK12, REXO1, MMP16, ASAH1, ADRA1A, NSUN2, UGGT2, WDSUB1, ZNF592, PRKD3, THEM6, ALDH7A1, UPF1, SEC16B, NIPAL1, TWF2, PHETA2, CYB5R4, STRC, TEAD4, RERE, IKZF2, SLC44A1, IFT81, ITFG2, CKB, TAB1, MSANTD2, HMGN4, FOXJ1, CCNE1, GALNT17, ADAP1, IMMP2L, MATR3, DYNLRB1, ZBTB44, ADGRB1, DRC3, UNC13B, PIH1D1, MDK, ATG14, RBM26, AGT, CSRP1, RBP5, AKAP13, CENPM, WBP1L, ZSCAN9, KLC1, ZBTB14, JAK1, TSPO, THEMIS2, SEC11A, KMT2E, WNT2B, NT5C2, ARFGAP2, NMUR2, TXNL1, RFTN2, JKAMP, TMEM243, DIMT1, INO80E, BCL2L15, TRMT61A, NEURL1, UBR2, MLH1, DDHD2, EML1, SUN1, FOXM1, NDUFAF2, NSD3, FAM222A, IL17RB, BORCS7, ORC2, PABPC1L, ATP5MK, SLC9B2, CUX2, HSPD1, SIRPA, FAM221A, GLDN, RASGRF1, DENND4B, PHRF1, BDH2, RPS17, TMEM179, RHNO1, PAN2, LRRIQ3, TRIM38, SLC35G2, SETD3, HSD17B14, LINGO2, ATG13, MARVELD3, B3GALNT1, MAPK8IP1, CERCAM, ABHD12B, NABP2, GRIA1, MALRD1, RCC1, VSTM2L, RWDD2A, CYP46A1, SNORC, C2orf92, CEP83, PJA2, GALNT15, HNRNPA1, CA8, BCL11A, FBXL17, PTN, G2E3, CRHR1, BTN1A1, CAMSAP2, CMTM6, CIP2A, SIL1, TMEM74B, CCN6, GSDME, PCDHA13, TUBB3, CFAP119, ARFGAP1, ATP13A1, DNPH1, RHBDD3, ERCC8, TSC22D1, VWA5A, DENND6B, ZKSCAN8, CCDC175, CALHM1, KNSTRN, REG1A, ADGRG1, ASTN1, KDM7A, KMT5A, UCP2, ZMAT5, TYW5, APLNR, CHD7, PRPF8, ZNF197, PTPA, SLCO3A1, HARS2, EIF2AK2, NKAPL, CYP7B1, DRAM2, ELFN1, EGR2, L3HYPDH, ATOSA, EIF3B, HCN1, DIS3L2, SCFD1, SGO2, ZEB2, OTOF, MINAR1, CATSPERE, ACTR1B, METTL21A, KIF5A, SRSF4, SNX32, ZSCAN26, SMDT1
Column: elife-70779-supp1.xlsx-supplementary_file_1k-Unnamed_1

Genes (52): IGSF9B, BTN3A2, VPS45, THOC7, DPYD, ZNF391, CSTPP1, BTN3A3, NAGA, LY6H, PTPA, FUT9, ELAC2, SNX19, NKAPL, ZKSCAN8, NDUFAF7, SNAP91, ANKRD45, GALNT2, PRSS16, YJEFN3, CCDC92, CENPM, TTC14, PCCB, TNFRSF13C, KLC1, XPNPEP3, FTCDNL1, TRIM38, INO80E, SLC9C2, KMT5A, ZSCAN9, PTK6, GNL3, ZSCAN26, SMDT1, NT5DC2, MRM2, PPM1M, CHRNA2, CPEB1, MMP16, ASPHD1, DGKZ, CYP2D6, ZNF184, TKT, FES, TYW5
Column: elife-70779-supp1.xlsx-supplementary_file_1n-supplementary_file_1n_The_potential_susceptibility_isoforms_of_the_55_overlapped_genes

Genes (129): ITFG2, ARFGAP1, RHBDD3, ZMAT5, TEAD4, CAMSAP2, SLC35G2, CCNE1, EIF3B, GLDN, IL17RB, PABPC1L, ASTN1, METTL21A, STIMATE, KDM7A, IMMP2L, KNSTRN, BTN1A1, PAN2, ADAP1, UPF1, ADGRB1, BORCS7, DENND4B, TAB1, PIH1D1, ZNF23, GALNT17, TSPO, TMEM74B, STRC, CHD7, MATR3, HNRNPA1, PTN, PRKD3, SLC26A5, IKZF2, TMEM179, ASAH1, ZEB2, UBR2, TSC22D1, SEC16B, RCC1, B3GALNT1, HSPD1, FAAP20, JAK1, SUN1, BCL2L15, ATG14, SLC44A1, RHNO1, MLH1, SETD3, SIRPA, MARVELD3, PJA2, ATP5MK, ZBTB14, ABHD12B, NABP2, CYB5R4, SMARCA4, DYNLRB1, JKAMP, NIPAL1, ADGRG1, ZBTB44, SEC11A, PRPF8, VSTM2L, SLX1B, CIP2A, NAA40, AKAP13, EML1, MSANTD2, UCP2, TRMT61A, KIF5A, CSRP1, HSD17B14, THEM6, CFAP119, MAPK12, EGR2, PHRF1, OTOF, CMTM6, SIL1, FAM221A, DNTTIP1, DENND6B, ORC2, FOXM1, ALDH7A1, C2orf92, VWA5A, METTL15, CD47, WDSUB1, MINAR1, LINGO2, THEMIS2, CERCAM, CRBN, IFT81, ADRA1A, BCL11A, DIS3L2, SCFD1, SLCO3A1, FBXL17, REXO1, ATOSA, DRAM2, DIMT1, REG1A, NSUN2, NEURL1, GRIA1, UNC13B, WBP1L, ATP13A1, DRC3, TXNL1
Column: elife-70779-table3-data1.xlsx-Sheet1-Unnamed_1
Caption: The PubMed search hits of the unique potential susceptibility genes of schizophrenia identified by eDESE:isoform (compared with S-PrediXcan and eDESE:gene)

Genes (158): PLPP5, ABCB9, SMIM45, PPP1R16B, CTNND1, BNIP3L, YPEL4, CACNB2, GPM6A, BTN1A1, ZSWIM6, C12orf76, CCNB2, C3orf49, C1orf216, FURIN, AGBL5, IQANK1, FOXP1, NCAN, PDE4D, EEF1A2, NGF, ZNF536, TAOK2, FAM222A, ARHGAP44, ITIH1, SEC61A1, KCNG2, MAP1A, TRPC4, DGKI, MUSTN1, LRRC4, FOXN2, SFXN5, DENND4B, GPN3, CNOT7, RBFOX1, FANCI, POM121L2, ZNF365, OPRD1, ST3GAL3, ITIH4, AP3B2, UCN, CLU, ERBB4, EIF2AK2, PCDH7, NXPH4, NEK4, HECW2, MAP7D1, NRIP1, GRM3, MIGA2, SCAF1, NRGN, ESAM, SRPK2, PLCL2, GATAD2A, RFTN2, RCOR2, KLC1, DOC2A, CARMIL1, BANK1, SATB2, SLC39A8, CPNE7, HSPA9, DPP4, FHIT, PAK6, ZNF491, TSNARE1, ADAM22, CDK5R1, ZEB2, DGKZ, EXOC4, VPS45, ZMAT2, H3C4, PDE4B, IFT81, TKT, MFAP3, SLC32A1, DLX1, PCGF3, CYP17A1, RBMS3, FOLH1, TSSK6, IGSF9B, SETD6, CACNA1I, ADGRB3, DRD2, ARL3, GSX2, CENPL, VPS29, ZNF804A, TBC1D15, FAM178B, C2orf69, RGS6, TBC1D5, SNORC, CACNA1C, MSRA, ARPC3, SDCCAG8, NMB, AMBRA1, MAPDA, AKT3, BTN3A3, ABCC8, ATP2A2, DPYD, NPAS3, PCCB, B3GAT1, ITIH3, EFNA5, MAD1L1, KCNJ13, NRAS, GALNT2, PRKG1, LPCAT4, BRINP2, CA8, RNF38, NAA11, CHRNA3, PLCH2, SLCO6A1, MCRS1, LRP1, SP7, HCN1, RWDD2A, BTN2A1, KCNS1, MAN2A2, B9D1, H2BC11, PLK2, NDFIP2
Column: elife-70779-fig6-data2.xlsx-significant_gene_eDESE_dist-Significant_genes_identified_by_eDESE_dist
Caption: log10 of the adjusted p-value of each term. See also Figure 6—source data 1, **Figure 6—source data 2**  Significant genes identified by eDESE:dist

Genes (65): CACNA1D, SF3B1, PTPA, DDR1, HYKK, MMP16, MICB, NT5C2, PPP1R18, VPS37A, PAK6, NEK4, EP300, XRCC3, CRHR1, CYP17A1, PRRC2A, POU5F1, MRM2, PSORS1C1, TUBB, GALNT2, TLR9, MPL, CHRNA5, KMT2E, ACE, KLC1, CHRNA3, KCNG2, SLCO4C1, PBRM1, BAG6, COL11A2, ACYP2, NOTCH4, GNL3, CCHCR1, CYP7B1, FES, EHMT2, XPNPEP3, RPTOR, CHRNA2, PTK6, FUT2, CYP2D6, MAPK3, DPYD, NDUFA13, MAP3K11, LPAR2, BRD2, KCNJ13, TNFRSF13C, ITIH3, RNF112, APH1A, AGER, PRORP, MED19, NDUFA2, DPEP1, HLA-C, MSH5
Column: elife-70779-table6-data2.xlsx-S-PrediXcan-The_drug-gene_interaction_term_results_of_the_potential_susceptibility_genes_of_schizophrenia_identified_by_S-PrediXcan_in_DGIdb; elife-70779-table6-data2.xlsx-S-PrediXcan-Unnamed_1; elife-70779-table6-data2.xlsx-S-PrediXcan-Unnamed_3
Caption: denotes the p-value of the hypergeometric distribution test. See also Table 6—source data 1, **Table 6—source data 2**  The drug-gene interaction term results of the potential susceptibility genes of schizophrenia identified by S-PrediXcan in DGIdb

Genes (143): ADRA1A, MAPK12, KCNN3, SERPINC1, CYP2D6, HTR3B, PTK6, RORB, CYB5R4, OPCML, CACNA1C, EPHA7, NMUR2, METTL21A, TRPC4, KCNH3, JAK1, KCNK12, TUBB3, NDUFS3, CRHR1, GRM3, UGGT2, POLI, HCN1, CDKN2B, GALNS, AKAP13, RGS4, KMT2E, SMARCA4, MRM2, TNFRSF13C, NR1H3, MC1R, CUX2, TPBG, PAK6, IMPDH1, RIPOR2, NT5C2, GNL3, TPM3, GRIA1, RPA1, PNOC, RARB, MAPT, GMNN, CCNE1, ATG16L1, ADGRB1, FES, CYP7B1, PAH, MAPKAPK3, CPT1B, SLC12A5, DHODH, CACNB2, EIF2AK2, CRTC2, LYN, REG1A, KCNK4, CACNA1D, RABGAP1L, PSMD6, PRKCD, HNRNPA1, BRAF, BLM, SLC39A8, POLR3G, ERBB4, SCTR, AGT, MARK3, CATSPER2, TPH2, CD47, NCAM1, PRKACB, CYP46A1, NAT1, CD34, PRKD3, CHRM4, CHRM3, NDUFA6, PTGES3, SULT1A3, CACNA2D3, SLC22A7, FBXL17, GFAP, IDH2, CHST1, NUCB2, PTPA, KHK, CACNA1A, HSPD1, IPO13, PLTP, GALNT2, NEK4, TSPO, IPO11, SLC44A1, NFKB2, DIABLO, MITF, TGM2, FGA, NDUFS5, CLU, SLC19A3, PDE10A, ATXN2, KCNS3, KLC1, CRBN, PRDX5, CHRNA2, ABCB1, NDUFAF2, CIP2A, GALNT17, RTN4, ALDH5A1, DPYD, XPNPEP3, GABRD, KCNB1, ALDH7A1, MVK, UCP2, DRD2, MMP16, FOXO3, BAP1, ABCC8
Column: elife-70779-table6-data5.xlsx-eDESE_isoform-The_drug-gene_interaction_term_results_of_the_potential_susceptibility_genes_of_schizophrenia_identified_by_eDESE_isoform_in_DGIdb; elife-70779-table6-data5.xlsx-eDESE_isoform-Unnamed_1; elife-70779-table6-data5.xlsx-eDESE_isoform-Unnamed_3
Caption: 1, Table 6—source data 2, Table 6—source data 3, Table 6—source data 4, and **Table 6—source data 5**  The drug-gene interaction term results of the potential susceptibility genes of schizophrenia identified by eDESE:isoform in DGIdb

Genes (100): CYP2D6, KLC1, NTSR1, LPAR2, CLCN3, OPRD1, RNF112, CHEK1, ATP2A2, ABCC8, PDE10A, IMPDH1, TAT, PTK2B, ATP1A4, ITGB2, SF3B1, ACTC1, BAD, AGT, CPT1B, PPP3CA, EPO, PTK7, CHRNA2, UQCR10, PTK6, NDUFAF2, EP300, RORB, KCNJ3, PAH, PARP3, CTNNBL1, NMUR2, CGA, PBK, POLG, MARK3, UGGT2, SERPINC1, TGFBR2, MAFK, CACNA1S, TUBB3, MAPK3, CUX2, ERBB4, ADO, GFAP, CA9, AKT3, PTPA, SV2A, CHRNA3, SLC6A9, FYN, CHRNA5, NDUFA6, FES, MAD1L1, STN1, CHRM4, F2, ITIH3, CACNA1I, CHST1, CACNB2, ITGB1, OGA, MRM2, CHRM3, ACE, DPYD, XPNPEP3, CACNA1C, GNL3, EIF2AK2, STK11, OPCML, ZNF804A, COXFA4L2, APAF1, PTP4A3, ABCB1, HCN1, CTSK, TEK, ABCB4, GALNT2, KCNB1, PTGES3, CANX, RABGAP1L, TNFRSF13C, DRD2, HDAC10, MMP16, CYP46A1, PBRM1
Column: elife-70779-table6-data4.xlsx-eDESE_gene-The_drug-gene_interaction_term_results_of_the_potential_susceptibility_genes_of_schizophrenia_identified_by_eDESE_gene_in_DGIdb; elife-70779-table6-data4.xlsx-eDESE_gene-Unnamed_1; elife-70779-table6-data4.xlsx-eDESE_gene-Unnamed_3
Caption: See also Table 6—source data 1, Table 6—source data 2, Table 6—source data 3, **Table 6—source data 4**  The drug-gene interaction term results of the potential susceptibility genes of schizophrenia identified by eDESE:gene in DGIdb

Paper: PMC9005191 (part 167 of 167)
